Paper: PMC5703856
Gene lists read by software from the paper's tables and supplementary files (Rummagene). Names were converted to human gene symbols, whatever the organism studied; row order is not kept.

Column: 41523_2017_Article_49.nxml--Unnamed_1
Caption: Class comparison analysis identified a total of **1**  Top up and downregulated genes after OvX and comparison to AI treatment9GeneTFF1UBE2CSERPINA3TOP2ACDC20NEK2MSMB1ASPMSERPINA5PRC1NUSAP1TFF3PTTG1TUBA3DMAPTNCAPGKIAA0101PDZK1UHRF1CELSR2AURKABIRC5E2F2STC22FKBP4GREB1MYB1PGRCYR61DUSP1FOSB2FOS1RGS1CTGFCPB12ZFP36EGR1ATF32
Genes (38): ASPM ATF3 AURKA BIRC5 CCN1 CCN2 CDC20 CELSR2 CPB1 DUSP1 E2F2 EGR1 FKBP4 FOS FOSB GREB1 MAPT MSMB MYB NCAPG NEK2 NUSAP1 PCLAF PDZK1 PGR PRC1 PTTG1 RGS1 SERPINA3 SERPINA5 STC2 TFF1 TFF3 TOP2A TUBA3D UBE2C UHRF1 ZFP36
